Paper: PMC11463831
Source: Rummagene, which extracts columns of genes from supplementary tables. Genes are given as human symbols even where the study used another organism, and not in the table's order.

Column: nihms-2020809.nxml-Table_2-Gene_Name
Genes (43): SORBS2 CASZ1 PXN ATP11A SMAD6 KIF26A FCGRT ALDH3A1 KIFC3 HOXB3 MCM2 TRIM71 CRYBB2 ACSF3 CMTM7 ABCB6 CDH22 SIPA1 HDAC7 MYCBPAP CACNA2D2 CUTA COL23A1 GRIN2A CLDN7 PRDM16 TMEM114 GALNT10 RBBP8 SLC12A7 ZMYND8 SCAP PTK6 OTX1 TEF GAL FIGNL2 SH2D5 DDAH2 IQCJ KCNQ1 TBX1 WNT10B

Column: nihms-2020809.nxml-Table_3-Gene_Name
Genes (6): SDK2 UVRAG TNXB SUCLG2 DSCAML1 PHC2

Column: nihms-2020809.nxml-Table_4-Gene_Name
Genes (35): DACT3 PDZRN4 TNXB NPHP4 KCNT1 CDKN1C FBRSL1 CREB5 TTC22 CCDC88C SNRPA1 EPHB2 BTBD9 ACSF3 CAMTA1 CCND2 HIC1 CITED1 DENND3 FGFR2 HCN2 EPAS1 SDK1 BTBD3 SLC25A25 TACC2 MCF2L CBFA2T3 CAMK2B AMIGO2 RGMA ADAD1 SHANK2 CMTM1 TNK1

Column: NIHMS2020809-supplement-supplemental.xlsx-T9-Unnamed_3
Genes (591): SPTY2D1 MTA1 ARHGAP20 TGFBR2 ANKRD2 DHX37 GLI2 VSTM2B LIMA1 IGSF9B GPR107 DACT2 DNAH2 DLL4 MTSS1 COL23A1 ENOX1 MAN1C1 DCST2 OSMR ALPL FGF13 DLGAP3 MROH1 NUP214 RASD2 EVC TBX1 CHRNE KCNK6 CNOT6L POLA1 WIZ AK9 PRND PEX7 WWOX CLSTN1 THSD7B PLEKHG2 ATP2B2 ASB18 DDC GK5 GNG10 CDH13 SCAP CELA1 CACNA1A EVA1C CSGALNACT1 UCP2 MACROD1 TMEM131 FZD7 FAM110A ACACB ALDH7A1 PHF20 PACRG PLA2G6 ASAP3 CDHR5 KCNH8 NCKAP5L STXBP1 SYNGAP1 DLGAP2 SYCP1 LIMCH1 PPP2R2B GTF2F2 SAXO6 FGL2 MBNL3 ZBED3 PIWIL1 PPFIA3 EXT1 AGR2 FANCM TIMM10 AP1M1 CCDC60 PSD4 SNURF SGPP2 FOXN3 ZBTB16 RND2 ASPDH GATA4 TCFL5 ZBTB33 FOXH1 CYP26B1 CHD5 NTN1 KIFC3 ALDH3A1 AGAP2 ALDH1L1 BMP8B MAPRE2 DSCAM ARHGAP27 ANKRD55 PPARD EDA SLC13A4 BICC1 UNC119 RHOQ PLEC LGALS7 SH3PXD2A GALP IPMK PEPD KBTBD11 CEP120 DYDC2 CCIN PTTG1IP COMMD1 PIAS4 PTGFRN MGAT4B FBXO31 SOCS5 RPS6KA1 APBA3 RCBTB2 IRF7 CSTF2 JAG2 CRHR1 ADCK2 MC1R BMPER AGAP3 UNC5A PTGIS CABLES1 SYPL2 VWA3B DLEC1 FGF4 SLC26A5 TBC1D30 HOXA3 NELFB FUNDC1 PCBP4 USH2A RYR2 PHACTR1 MPPED1 ZBTB44 GUSB HK1 DGCR2 FAM162A DNAI1 PDE8B DHRS4 PPP1R16A TMEM132B NKX2-2 RAP1GAP MB21D2 LINGO3 SPSB4 CTCFL IWS1 NLGN3 SHANK3 PIK3CD NRG1 UBLCP1 WBP1L HTR6 GTF2IRD2 TMEM215 RSU1 CDH22 CRB2 CADPS2 FZD1 HMCN2 ZBTB41 DZIP1 CHD7 CCDC85C CMC1 CPAP SRGAP1 SNX29 NUAK2 IQGAP2 SORCS3 INO80E SEMA5B AQP3 ANO4 ARSI LAMA3 DPP6 CYP26C1 HIC1 ZMYND8 MAMSTR BTK PRKX SIPA1 CCDC146 CRCP ZBTB7C NECAB2 TRAPPC9 ALPK1 PDE10A TFR2 CERCAM ARHGEF3 PHACTR3 LRP3 LMX1A ENG MARK2 B3GNT2 KLF17 KLHL29 EBF2 TJAP1 ITGA9 GALNT18 MPO RAB3IP CTIF OTUD5 PRRG1 TSSK2 SNX17 ZFX PLCH2 AMER2 KIF1A MGAT5B MARVELD2 TIMM44 TRABD2B ESYT1 METTL25 SHROOM3 OTOP2 ZC3H12D AIG1 METTL16 RTBDN MAPK8IP1 CCR4 SCN10A SMOC1 ELP2 GNA15 LIPH NID2 PXN TOMM34 ARHGEF18 ACAD11 CRYBB2 MAP3K10 GSC TNRC6C LRP1 SLC6A6 PRRC2A MEX3B NLRX1 B4GALNT4 CTSC UBE2B HK3 ASS1 MAP3K13 EXOC7 RAB37 GDAP1L1 UBE2H FUZ SCARA5 NRBP2 NEK6 TCEANC IYD ZAP70 PDZD2 DMD GRID1 CHD1L CPEB1 HNF4A SNAPC3 TTC28 USH1C AREG PTPRH ABLIM3 DYNC1H1 KCNB1 ADRB3 CILP2 EBF4 CCDC63 KSR1 ADAMTSL4 TNRC6A TRIM47 PCYT1B LTBP2 MAGEA4 SORCS2 IPCEF1 TBC1D4 URAD CPNE5 EVPL ING4 PTGIR STK11 FSIP1 NFATC4 TBCCD1 NUMA1 PRKCE NAALAD2 MYL4 SLCO5A1 JOSD2 AFF3 HOXA5 LOXHD1 SPSB1 SNRPN PLCG2 RGL1 CDS2 HYKK OPRM1 ACSF3 CASZ1 TREX2 FIBCD1 PLSCR3 STEAP3 USP27X TAOK3 ZFHX3 PSMD5 ABCF1 ITPA ARFIP1 R3HDM4 ARMC2 IL1R2 CDH23 KATNAL1 CDH5 TREM2 ARHGAP36 CHDH HSPB8 DMXL1 MRPL54 AP1S1 NINJ1 TOR1A TMPRSS2 PHF1 KMT2B SSU72 ATP9A ATP11A SRP68 TENM3 ELMOD1 NXPE4 CYTH3 BIN2 MAP3K9 ATP8A2 OSCP1 GJA4 RUNX1 KCNIP1 GPC5 SRRM4 UPRT TCEAL1 LEF1 MEGF10 ARID2 SMARCD1 SMPDL3B FRS2 SNTG1 PPFIBP2 STK4 CUTA DBNL CDH4 FGFR1 SNX9 MYH11 VAT1 NUBP1 POLR3B EPB41L1 LLGL2 TRIOBP ALDH1A3 DDAH2 ENC1 MYCBPAP FIGNL2 PARVA CACNA1I AGRP HLCS TCTN1 TPRA1 PSMA4 SKI IP6K1 HOXB3 TTC21B BLVRB ARHGAP28 PAX2 ENDOU ANXA4 LIMK1 FILIP1 TTLL12 RAB3D TBXA2R MST1R ISOC1 PRR3 IRF2BPL AASDH MYO18B AKAP7 CAMKMT BCL11B EPB41L3 SUSD4 VRK3 QPCT CCNJL TMEM120B LHX2 IQCJ WNT3 ALX4 JPH3 CCDC170 TET1 MTMR7 LRRC4B CCDC14 PREX1 PTPRB CCDC160 VTI1A KIF26B SSBP3 DCHS1 GREB1 GPR158 ATP5F1D WBP11 C4A SLC38A10 RSPO3 GLCCI1 ACRBP ACKR4 FYN DHDDS DLGAP1 FNDC3B MIPOL1 MAD2L2 DMAP1 HSPG2 CDKL3 FGF8 EMC9 EIF2B4 ANKRD44 FAM222A TVP23A BCORL1 CSN3 SLC6A17 TOX2 UBE2O RBMXL2 CHRNA2 ATF3 HOXA2 ZC3H12B ZC3H18 HOMER2 ATP2C2 NOMO1 CUEDC1 DNAH17 CACTIN MPHOSPH9 KCNMA1 HIVEP2 BCL7C GABBR1 GAB1 RASIP1 PLEKHA6 TRIM2 SIPA1L3 HOXC11 SCAMP2 BCOR PVR SRC CBARP TARS3 DOC2A CTDSP1 TIAM1 AGAP1 MAP3K4 GSG1L FGF23 SFXN3 ITGAL PEBP4 ACMSD ARHGEF28 PMEPA1 PPP1R3F ARID3A CACNA2D2 PDZD7 CACNA1H P2RY6 BMP7 PIRT C1QTNF4 ALG14 PRDM10 SCUBE2 CRB1 KRT82 HOXA7 PRDM16 HIP1 RARS1 EVC2 SPTBN4 ASL CSNK1D CNIH3 IL17D SYNE2 EFNA5 GALNT16 KCNQ2 TRIM71 IVD RSPO2 POLK UPK1B IGF2R TRIM65 GALNT2 SDK1 FOXO1 DNAH3

Column: NIHMS2020809-supplement-supplemental.xlsx-T10-Unnamed_3
Genes (688): EPHA4 VPS8 ADAM19 EVX1 GDF10 C1QTNF2 MLLT1 SSTR3 AFF3 EMB SCAMP4 KRTCAP3 F8 DISC1 SLC2A3 LAMB1 ADAD2 ZSCAN2 RDH8 MARK4 HLF SEZ6L2 PTPRU GNAS GRAMD2A GALNT10 MYO3B CRISPLD2 LDLR BIK MED26 NEMP1 SUSD4 TARBP1 CYP27A1 CNTFR ZDHHC14 ADIG USP35 EVC GPX7 LRRC8E CIB4 LRRN2 COPZ1 MBNL2 SARDH CDK9 RAPGEF3 PRDM5 MGAT3 DNM3 DIRAS1 CHD2 PTBP1 PCDHA1 DDR2 SNRPN COL23A1 CDH6 CAMTA1 REEP6 RGS3 BPIFB2 EGFLAM ANKRD27 FCGBP AFG2A HIVEP3 NTRK2 SH2D5 E2F1 VAV2 AKNA TET1 PAX5 FRMD5 SLC44A4 SPATA33 HDAC9 MCM2 TPI1 CSTB BEST3 PLEKHG5 BCOR RUSC1 PRPSAP1 MSI2 TSPAN12 TAAR6 WWOX AGRN QRFP PAWR AXDND1 MED27 CAMK2D PLAGL1 ZFHX2 GPR137B BRK1 TRIM60 SPINT3 RASIP1 COL6A1 CMTM7 TMEM259 CLDN14 LRSAM1 GRIK4 NEURL1B KPNA6 WIPF1 NR4A2 SSC5D CLASP2 CCDC60 RPS6KC1 CNBD1 B3GNT2 GATA6 AFAP1L1 FGF23 CD6 TMEM114 KCNH2 HORMAD2 BAHD1 MAP4 DNAJC17 STK3 GPR180 USP29 SEZ6 SEMA6A ADGRG3 ATXN1 DDC ABCB7 ENTPD1 ADAMTS16 ASIC1 ADRA1B RAI1 PFKFB3 CAP2 SETBP1 OLFML2B RNF183 SLC20A2 BTD ST8SIA6 MEST AGPAT3 RPL14 ZNHIT1 FARP1 CMSS1 INIP CHMP4B CAMSAP2 ABCB9 FANCD2OS KRT28 CRYBB1 MBOAT1 PLEKHG1 CHD7 MPND CLIC5 OLFM4 LY6G6C RGS12 ECE1 TACR2 UQCRC1 KSR1 ATRNL1 SGSM1 MSL3B RBM20 ACER2 PKD1L2 FOXD2 BSN COMMD1 ADAM15 MFSD2A USH1C CACNA2D3 UPF3B PTPRS GJB5 SGK1 IGFBP6 USB1 MORN3 ST6GAL1 ENTHD1 CPZ DTX1 TRIL CLDN7 TMEM145 TBC1D4 ASAP2 PPP1R9B WDR70 BPI RANBP3 COL5A3 JPH2 ABCC4 TRIM66 RRM1 CD101 AGAP1 MAST1 THSD4 TCERG1L APOBEC1 PCSK4 AAR2 GRIN2A HOXB3 LDLRAD3 POLR1D COG5 FMNL2 GAD2 SH3RF1 UNC5B EFCAB6 LYZL4 ANKRD34A GAL DAPK1 SESN3 MAP4K2 UBE3B CAMKMT SPEN PATZ1 CBX4 SMAD9 MAGI2 ARAP1 TFAP2A ATP2B2 RCC2 SCRN1 SLC39A3 CASZ1 CCDC85C KIF17 ACOX2 ACO1 SHANK3 POU5F1 ACKR3 HDAC7 PPP1R21 RAB15 ESPN ENPEP TEF EML2 DLG2 NR1D1 NRXN1 ARHGEF19 SLC39A11 OS9 RBMXL2 LRRC7 SORBS2 SVEP1 RBM46 SMOC2 RAB36 PKP4 SATB1 AKTIP TPTE TRIM54 FAM50B MYH14 KCNQ1 PLEKHH2 KCNK4 PCNT OTX1 ABCB6 SNRNP70 EGFR ARHGAP31 SLC1A7 ACVR1 DERA NODAL TMEM165 PHF20 SMAD6 MARK1 ABCA1 PPP2R2C RPS6KA1 PICK1 PDGFRA CUL7 FARP2 KLHL32 USP13 RPS10 ANKRD13B GLI2 SPATA13 SAYSD1 KCTD21 C1QTNF9 MTNR1B SEMA4D LINGO3 ARID2 SPOCK1 MMRN2 CNST PRSS35 GSE1 GNG7 MRPL14 PTPRT GPC3 IGSF21 KCNK5 LIX1L MPP2 FGF12 TGFB3 TMEM120A ATP11A CWH43 TMEM200A MICALL1 FOXP1 TMEM108 USH1G RUSC2 ARL3 ASAP1 KIF26B ELOVL6 GCNT3 GGT1 CACNA1H BRI3 EPHA6 MYH7 FGFR2 GABPA PLEKHA5 CDC50B ANK3 RTN4RL1 KDM6B LMTK3 NUBP2 PPIP5K2 NCOR2 PIP4K2B GFRA1 SLC25A43 TMEM132B TSPEAR FHL2 CSMD2 PLOD3 LRRC73 THTPA USH2A GALNT2 NSUN6 TCAIM DUSP8 SLC26A5 PTK6 ORMDL3 DYRK2 CNIH3 AFAP1 LEP PITPNC1 SEZ6L NR1H3 COL25A1 EYA2 KCNJ14 NRG1 KCNJ2 FAM110D CDH23 PHLDB1 MYL2 COL15A1 PRR15L DNMT3A CCDC160 FAT1 SLC2A7 FAT3 ARL15 SLC44A3 SOCS2 PITPNM2 ADGRL2 ETV3 PRDM12 PRUNE2 TNS3 EIF4E3 NTM EIF4A3 CDH9 TBC1D2 SOX5 GLG1 LIN52 MPHOSPH9 LGALS8 RASA3 LTBP2 UNC5CL EDEM1 GPR39 TMEM88 FUT7 FCGRT CCR4 MYRFL CACHD1 ZFP30 APELA UPK3B DIP2A PRICKLE2 ARHGAP21 EGF PAK6 COL4A2 ATXN7L1 SPSB3 ANKRD35 SEL1L3 CD9 PARP14 NOTO EID2 STAP2 SOCS5 PRKCE PLIN1 POLR3GL DGKH SHTN1 LGR6 CHMP1A TENM3 PODXL2 TMEM132C LOX ARSJ PANX2 STPG1 TTC28 CACNA2D4 NPAS1 CALML4 SPEG FBXO24 MYO16 ARHGAP27 VWA2 TMEM74B SLC12A7 RTP3 TANC1 CMBL AFF1 CYB5D1 BCAS1 SLC22A3 DLG4 ALOXE3 TBC1D16 RASAL3 TNS1 GOLGA4 CADM1 AMIGO1 TNXB DCST1 FABP12 FGD6 SPMIP8 SHROOM3 MLLT3 CCDC85A IL12RB1 REEP1 WDR90 FBXL19 TCFL5 USP10 MGAT5B JPH3 GALNT6 ONECUT3 MACROD1 DNAJC6 ADAM33 TFB1M EFNB3 DSC1 KIF1A PRDM16 LAG3 SLC38A8 CDKL3 TTLL8 SGIP1 EBF4 PNMA3 ADD2 VGF TRIM61 FNDC3B AEBP1 HOXC4 SSTR4 DLGAP1 GML RBFOX3 OTOP2 WFDC2 ZFP57 GNPTAB CCNYL1 ESRRG ADAMTS14 LMX1A SYNE2 OPN4 MAP2K3 NFASC LYSMD2 ADAT3 DEF6 PTPRM SUSD2 BRINP2 HNRNPL SHCBP1 MRAP CXXC5 CRADD NCOA2 RPRD1A MALRD1 TOX2 UNC80 ERICH6B CPN2 MTMR7 GATA3 GLIS3 KDM2B PNCK MFSD2B TEAD4 CACNA2D2 CADPS RBBP6 PLCG1 BRI3BP ANKMY2 SLC38A12 ZHX3 HS3ST4 PLEKHD1 PADI4 SREBF1 CDYL RERG OSBPL1A ADGRV1 ABCA3 GJA5 BARHL1 PHF21A EVC2 SNX2 RAB31 CD38 CEP295NL GAB2 FNTB PIK3AP1 SLC2A9 KBTBD12 TIMP2 ARHGEF37 KATNAL1 COL7A1 TPST2 HOXC5 RBBP8 GNG10 KIF21A HS3ST3B1 VANGL1 PROZ CUX1 PCK2 RHOBTB1 KCNG3 LMNA PEX14 NUDT3 SLK PRDM1 LRRC75B UBR2 ABCA2 TRPM1 MLYCD SLC29A2 FOXN3 WNT10B SEC31B MYO7A FXYD6 TLR5 USP5 PKD2L2 DGAT2 E2F7 TBC1D9B KIT KIRREL3 DAB2IP PSORS1C2 NACC1 CEP128 DMTN TMEM39B CD86 RPS6KA6 UBQLN4 EGR3 ABTB2 LIMA1 RNF40 EIF4G3 KIF26A CCDC177 CCHCR1 TSPAN15 ZFHX3 SNX10 NUBPL LNX2 CFAP221 WDR59 TRAF3 SBK2 DRP2 TBC1D32 NPAS3 SHANK1 COL26A1 ESRRA C1QTNF7 GRIN3B GPR158 SALL1 ANKS6 DIAPH2

Column: NIHMS2020809-supplement-supplemental.xlsx-T11-Unnamed_3
Genes (674): PPP1R18 ITGB6 PARD6G IGF2R SDSL FRK EPHB1 PTPRB TMEM200A HOXB3 TMEM150B KIRREL1 TMEM117 NAPRT MEGF10 MYLK BRD1 NCF1 HCN2 PNPLA2 SLC6A6 CARD11 UNKL COQ2 CHST5 DPF3 ERAS PAX8 CITED1 HBP1 MYBPC3 CABYR PHOSPHO2 FGFR3 SULF1 RASGRF2 EFNA5 GGA2 SALL4 GRM8 NCMAP IGSF9 WAS PTCHD4 CPNE8 POMT1 ENGASE GDE1 RGS3 AMOT EME2 FNDC5 NOTCH4 KRTAP11-1 RNF43 NACAD RBAK KMT2D CYP26B1 GNB4 TMEM63B RHBDF1 NIN CCNJL SLC20A2 RASAL3 PTPN13 LTBP3 MCC NFKB1 VWA3A GLI2 SIPA1L1 FOXA3 RGMA DRD3 CFAP46 PDE4B RAPGEF1 ESYT3 EPG5 PTPRF ALDH8A1 PRKAB1 GPT2 NCOR2 NMRAL1 DLGAP1 SRRM4 LEKR1 STK32C NRN1 CYTIP ZFPM1 APLP1 USP9X CNTFR LNX2 PRDM16 MRAS RNF7 EDEM1 MSI2 IGDCC4 ZFHX3 RPL8 BMP8A SLC6A17 KIF1B PDSS2 TONSL TAPT1 GATA2 HSPBP1 TSC22D3 KIF26A TIAM1 TSTD1 LRRC4B CUX2 RAPGEF2 BRINP3 NPC2 KIF26B TMTC2 ZNHIT3 SHROOM3 CBX6 GOSR1 NELL1 ARHGEF33 CACNG7 CACNA1A IL13RA1 PLXDC1 SDK2 RYR2 PADI3 KIF5C MROH6 MMAA USF1 SLC38A12 ARF5 GDA PLCH2 BOK FILIP1 DMTN ALPK3 BCOR CTIF DACT3 DVL2 WRNIP1 RAB39B ADGRE5 PPP2R2B DEF6 MYO5B TRIM9 TPST2 RRAS2 EVA1C PTPRM CLCNKB HOXA2 DCHS1 NIPBL PCDHGA2 RND1 APBB2 CNOT10 TTN PADI1 CACNG2 LRCOL1 FBRSL1 ITPK1 TRIM54 HOXB4 KCNK1 MGAT4B FOXP3 CD247 CNTN5 NPR3 ESR1 DENND3 RHBDF2 RANBP3L ASPDH LHCGR FNTB LPO PANX2 TEX101 IZUMO1R IL17D SRF WWC1 LRRC23 ABCA13 EML2 GABRB1 CLIC5 MED14 SH2D3C TM9SF3 DNAH17 VGLL4 AGBL5 DBN1 C2CD4C RAB18 USP12 ABCC3 CD63 SCFD2 PCDHGA1 RXRB TPST1 MCF2L JAKMIP2 FGL2 TTC9B TEF AHRR SH3GL3 NR1D1 JAZF1 CDC6 TSC22D1 AQP7 CACNA2D3 BAIAP2 MITF COL4A6 PHACTR3 NOSIP TMEM178B WBP1L RNLS C2 FAM47E TBC1D13 RTEL1 TMEM132B SH3TC1 RAPGEF4 MAP3K15 USP11 DRAP1 GPR173 TMCC3 OPCML PTCD2 TEKT4 SOX5 MDGA1 IL17RC IER3 RARG ZMIZ1 PALLD ACTL10 PRDM6 HOXA3 NXPE3 NPHP4 BRWD3 BTBD3 ATF3 ARSG LINGO3 SIT1 FFAR4 CCDC27 PITPNM2 ZBTB12 THY1 ALX4 NTN1 CD83 AFF3 IGFBP7 FRMD5 MAP2K6 MN1 NOTCH2 PDZD4 BTBD9 MROH2A DGKH PPP1R3F ATF2 PTPRJ CASR EDN3 TJP2 FABP12 TRPC7 ACOT7 TNK1 RPS6KA3 TBC1D17 WWOX FOS REM2 KCP HOXA5 KCNB1 NEFH GUSB GIN1 FBXO31 PACSIN1 PLAT RIMS4 SLIT3 COMMD5 ADAT3 HYCC2 QRICH2 KLHL3 IL2RA SIK3 THRA CACNA1H VSIG10 ANKMY1 HSPA12B ANO3 ARHGAP24 DMKN ESYT1 TNRC6A LRIG3 PEAR1 LAMC3 HMGCS2 SSBP3 CHCHD2 TTBK1 SPAG1 TNFRSF13B MYH11 POU5F1 AUH CHADL LTBP2 AGXT CDHR3 SLC39A7 BIK PLS1 COL6A2 CCDC146 ABLIM1 KCNA6 GALNT15 CCDC88C PCDH8 LRP1 PMP22 FER PNOC RXFP2 BAZ1B MAML3 PRR5 TMEM44 CASZ1 LARP6 PTK7 PCDHGA3 SOWAHB CYTH1 ARHGEF10L WFIKKN2 TUNAR CLASRP ABHD6 SLC7A1 DAAM1 CNKSR2 CLDN7 TRAPPC9 CSNK1G2 GPBP1 MAP3K10 BFSP2 CDX1 LSAMP ATCAY NYX ALDH1L1 PCYT1A PRKD2 NECAB3 CS LCN12 MORC4 RET VDAC1 MRPS34 SOX30 CHRNG OBSCN PLEKHA6 COL11A2 RPL17 DAGLA PHLDA2 CERS1 SLC19A3 TTC22 RASA3 TMEM125 CCER1 GALNT2 HDHD2 GJB3 ACSF3 RAB11FIP4 HOMER2 TSPAN15 GLDC ELK3 TCEANC2 FAM199X PDCD6IP CDX4 PHKG1 SLC23A2 ARHGAP6 ALDH3A1 GATA4 PKD1 ZPBP OTOP1 PLXNA1 CRLS1 PIEZO1 OPHN1 CBFA2T3 CCDC60 NME3 PHLDB2 EXT1 HOMER1 FOXL1 SCN8A ZDBF2 FZD8 NCAM1 EDEM3 ST8SIA5 HES5 SLC17A5 PPP1CC DUOX2 ADRA1A PCDHB2 ADAD1 TMEM223 SPTBN4 ST3GAL1 SP3 MBD3L1 POC1A VWA3B CALCOCO2 DMWD SUSD2 HSPA13 LTBP1 GPER1 TMEM171 IER3IP1 EXOC6 ARHGAP20 PTPRU SEMA4G NFIB STAU2 SCGB1A1 ADGRF4 ARHGAP31 NOS1AP DLGAP4 ENTPD5 RAP2C NLRC5 TXNIP GRIN1 RTKN ESRRB AJAP1 BEST2 SDCCAG8 AMPD3 SOX6 SHC3 PTGFRN EXOC8 KRTDAP NRXN2 IL4I1 MECOM MDGA2 ADGRF5 NCOA1 GSE1 WNT2B MID1IP1 PKNOX2 SDK1 MMGT1 VWF DUSP8 MYO10 TMEM178A TCF4 MOK CREB5 WNT5B PRKCG NRM MARK4 AGAP3 PPP2R3A NXPH1 RCAN2 SCARA5 SHKBP1 GTF2IRD2 BOC PTPRS KCNJ6 SCAMP4 PKHD1 MAP4K1 FGFR2 GRIA1 GREB1 HCN1 SYT17 KCNH5 IGDCC3 TBC1D9 NAALADL2 DSCAML1 CDKN1C FEZF2 TFE3 LDLRAD4 ATP1A3 TMEM150C PTPN3 ATG7 BCLAF1 TMEM101 B3GALT5 SCUBE1 ZBTB7B MRC2 SCNN1A ZFR2 CATSPERB NRXN1 BARX1 SMS ZC2HC1B ADSS1 MOBP ATG5 RORA KCNG4 GFPT2 PDE4D CAMTA1 KCNK9 ACVRL1 ANK2 CLIC6 SPEG ADAM10 USP25 ATP10B IZUMO2 RIBC1 TTLL1 SORBS1 PSEN1 MYO1E ADRA1B RUFY3 TSPEAR PDE6B UPK3A POPDC2 CYP1A2 GRIK4 SMC1A WT1 DLL3 STON1 C2CD2L VIL1 MYO9B ANKDD1A CKM SLC9A5 EID2B PARN CDC37 PFKM ITGA11 PTPN1 MAPK8IP3 GDF1 CPNE5 ARL1 SPRTN SEMA6C SHE MTCL1 HKDC1 ASTN2 CELSR1 MBNL2 AMER1 CFAP251 GALNT7 DNM1 TACC2 CAMK2B ABCB5 FBXO27 CFAP58 TMEM121 TCF7L1 SCARF1 EPHX1 MYO16 GCC1 RXFP1 FUZ DIAPH3 ARID1B CCDC85A SHOC2 MAP3K13 AFAP1 DRP2 PPIP5K2 GRID1 TTC28 TSHZ1 GDF2 PKD1L2 PDE1A CRELD1 CHRM2 ENO2 COL9A1 NAV2 SHTN1 RAX CLCN4 CFB P2RX2 PRKG1

Column: NIHMS2020809-supplement-supplemental.xlsx-T12-Unnamed_3
Genes (700): PLAGL1 HLF CCS RFX8 PXN PTPN11 EFCAB3 LRFN5 GLRA1 RP1 NCMAP GNAS NOTO SYCE2 UTRN GYS1 TNPO1 SFRP5 ADGRA2 ADAD2 ANKS6 CD22 ASB2 KCNG4 ZFHX3 SLC25A47 PCSK6 SLC7A8 LRRC8C NAA35 BEND6 CDR2L CHADL LAMA3 ETNK2 SMARCD3 TOR3A GGT5 PRKG2 LINGO3 SFTPA1 EXOC3L2 MYO18B PPP1CA LIMK1 DST RBP3 CDKN1C MAP2K7 PNPLA1 MSH3 GRIK4 AIFM3 COL4A1 RTN3 FADS6 PRR7 ITGB3 PAX8 BDNF PRKCE WARS2 TRAK1 USH2A TBX1 EPHB2 CTDSPL N4BP2L1 CCDC85A INHA SUSD2 NUTM1 AFF2 LYZL4 GALNT18 AGTPBP1 MDGA1 BATF KMT2B TMEM132E PYROXD2 ELP4 KRT74 IPPK TRIM41 DYRK1B PHACTR1 MYO1G SNAPC2 ADAMTS18 ZMYND8 KCNMA1 TBC1D10C USP30 ARHGAP36 SLC25A19 TFAP2E RGS6 RBFOX3 BMX LRRC24 CBFA2T3 BCAR3 TENM3 HS3ST4 RAB11FIP4 ARHGAP21 PSTPIP1 SH3GL2 DHX30 SLC25A25 FOXP1 TOMM34 ARMC12 PDLIM4 SCUBE2 FAM32A SLC25A29 TMEM119 RERE DOK3 ARK2C ANK1 CRIM1 BCL7C MZB1 TJAP1 CXXC5 SUCLG2 CERS3 GLB1 PLEKHG6 PHGDH UBXN1 NKPD1 TMEM132D SDK2 CEMIP SLC2A10 NGFR ARHGAP6 B4GALT6 SNTG1 CIB2 GDF2 DMTN BAHCC1 GBE1 PEX16 OBSCN SPOCK1 HECW2 KLHL29 CHD5 RPS6KA3 FHL3 EML1 CEP112 MACROD2 ADCY5 TBX5 MMP17 FLNC CHL1 SLC24A1 SHISA2 PACRG USP13 GRAMD1A UROS GAD1 COL26A1 MEF2B WNT2B PRR12 LRRC3C BMPR1B ERAS B9D1 OBSL1 TMEM63B UBE3B TRERF1 ARHGAP25 AKAP6 KCNK6 RBMS1 NOTUM FFAR1 DLGAP1 SLC16A2 RAB37 APBA2 DLX4 ROBO3 DACT3 LRFN1 SUGP2 BTBD9 FIGNL2 ANKMY1 DNAJB1 NKD1 PADI3 COL4A2 ETV3 CACNA1H ANXA11 PUS7L ITPRIP RAB4A UNC45B COBLL1 STAT5B CHN2 ADCY2 PRDM16 AUTS2 MLLT3 IQCK OSBPL7 ZAP70 AR DEF6 ANO6 ADGRE1 TCP11 PADI1 EMILIN2 TBC1D15 CRTAC1 RAP1GAP2 ANGPTL2 TRAPPC9 HGH1 HOMER3 CASKIN2 AFF3 RGS19 KPNA7 CCND2 SH3RF3 MCC SPIRE2 UST UBR7 GNAT2 HS6ST3 MYL2 ANLN MDFI SLC7A11 ELOVL5 PPP2R5C GALNT2 KCNA7 SEMA5B FBRSL1 MAPKAPK2 IFFO2 ARMC9 HLCS EPB41L1 RCAN3 TNFRSF13C OSMR BRDT MCM10 CNTNAP4 HHAT GAB1 BMP8B TRAPPC8 RHPN1 FREM1 CMTM1 MLH1 UVRAG PDE4A TBC1D1 PNPLA8 FSTL3 KCNK2 JUP HOMER2 PLEKHA2 ARID5A SOD3 ADORA1 ITGAM DGKH PROB1 MSI2 ADAMTSL3 SCARF2 PDPN TNXB ADGRB2 SPSB4 GLP1R TMOD4 OPCML NOP10 ACCSL TRPM2 PDZRN4 DNAJC21 CARD10 DUSP22 BARHL1 PDLIM1 PHLDB1 ALDH4A1 PALD1 MCOLN3 ZBTB49 FAIM2 CFAP251 PANX2 RASSF3 STK4 DONSON MEST ZBTB7B PAX5 IQCH SH3TC2 CCSER1 CDK16 PPARD NBEAL2 SGMS1 TAOK3 RFXANK USP22 PARD3 TRAM2 IL17RC MYO1E LRRC8A TMEM132C SLC12A6 NCKAP5 PHACTR2 FYN AGO2 SHANK2 SMURF1 ETS1 PMEPA1 LY6H TINAGL1 NINJ2 PDE10A ATP2B2 ADGRB3 ROR1 PCDH7 RAD51B MAP1B SLIT1 AQP7 ARHGEF19 RBFOX2 DBX2 SMC5 PSMB11 MYO3B SAMD4B HEYL INTS7 MECOM KLHL23 PTGER1 DNAAF3 SGCA KCNC3 PLA2G5 NEURL1B APPL2 HINT2 RAPGEF3 MYO10 YIPF1 MED16 OS9 GRK5 PCED1B UBE2QL1 PNRC1 GP5 EHD3 NPHS1 WDFY4 ASAP1 VWF ACVRL1 ZMIZ1 TECR RAB36 PHC2 CSMD2 NR2C2AP APBA3 CTF1 NXNL1 SORL1 PPFIA4 RIMKLB CLEC2L RUNX1T1 STIM1 RECK PTPRM NPFFR1 UNC5B NRN1 FILIP1 GAS7 SPTBN4 C4B DSCAML1 IDO2 TMEM79 PGLYRP3 SCN8A VPS72 NYX DPYSL3 SH3D19 PKN1 MIER2 RHOBTB1 CERK ARX TGFBI RBPMS2 LRP1 ALDH3A1 CCDC185 NUP107 KLHL5 TMEM200B PPM1L RNF121 RILPL1 SH2B3 RAD51AP1 C1RL PTGFRN CEND1 CLYBL PTPRF ZCCHC14 PNPLA6 COL7A1 MYO16 BRINP1 TTC29 ATP1B2 SRSF4 ESRRB KCNT1 SDK1 CDH23 STXBP4 CCL1 HIC1 PTPRT MARVELD2 NCOR2 PROSER2 CPNE5 LRFN2 IGF1R RPS6KL1 XKR6 ABLIM3 ZAN PDE2A ITSN1 CRADD NR2E3 TSHZ2 CKB SH2D3C B3GNT2 CABP2 POLE4 ST6GAL2 TENM4 FAM186A TMEM221 TRIO RASIP1 CRELD1 ARHGAP27 AJAP1 KIRREL2 ARID1B GPATCH1 NFATC4 TBC1D22A SMUG1 MLPH PRKCA LMO7 SRD5A2 CDX1 SLC12A2 BOC RGS3 DOCK5 SGSM1 ARHGAP9 ARHGEF28 ENOX1 FGF17 PRRT3 HTRA3 SLC7A3 TNFAIP2 BAZ2A WWOX GFM1 MEOX1 CCDC80 ARFIP1 SLC13A3 SLC2A4 CFAP52 ADAMTSL1 SCUBE3 WDR20 SAR1B MAST4 AMIGO2 SOX5 SEZ6L TGFBR3L HOXD8 RARA AMPD1 NAA25 MGAT5B MGMT FLT1 RCAN1 LRRC18 SLC5A11 ARHGEF40 CFAP45 FXYD5 CAPZB FBRS SLC6A2 RCC2 PIP5K1C NME9 DAPL1 DOT1L EBF3 MPPED2 SCAPER SLC25A12 CHPF2 DLL1 WNT3 MVB12B ANKRD44 LIMS2 REEP1 EPHB3 RALGPS1 CLEC1A BSN RUNX3 BRD3 POR ITGB6 GATA6 RBBP8 ARL9 TXK SLPI CFAP43 DPT DIS3L2 ADAMTS2 SBNO2 RBFOX1 PLS3 MAML3 EOMES MRPL54 SH3BP5 NALCN ERBB2 USB1 MB21D2 SLITRK2 L1TD1 ACOT7 SH3BP4 ACTG1 EOGT ZFPM1 MYO18A PLA2G2A KCNAB2 TTLL7 ADPRHL1 CDH5 CFD TM4SF5 RAB5C PPP2R5D SLC38A1 PLXND1 CHRNA2 HABP4 ROBO1 PFKFB4 TRIM46 ANK3 SVOP CACNA2D3 FMNL3 ZFP64 CHRND AGBL4 RASSF10 PHLDB2 RAB25 CCSER2 COL1A1 LXN CFAP61 TGFBR3 NAIF1 SCHIP1 SCRIB TNFRSF13B CHD7 ST8SIA1 RING1 FGD3 WDFY3 AFF1 CACNA1I SPAG8 CAMTA1 STAT1 B3GLCT THBS2 ZBTB7C OTOP1 KCNK12 SNX29 FGFR2 GBA2 UNCX NACC1 EPAS1 MAPK10 NRXN2 RHOQ PGM2 ACTN2 SLC44A5 FHL2 ERG LIN7A RTN1 CASR PAK4 NHLH2 DNAH6 ATCAY CNST SNRPA1 PKD1L2 IQCJ CD96 ANKRD9 CACNA1C TMEM63A MEGF11 CNNM2 ABCB7 SMG5 CAPN5 SUFU GSE1 KNOP1 GALNT16 CACNA2D2 FXYD2 CD99L2 SRGAP1

Column: NIHMS2020809-supplement-supplemental.xlsx-T13-Unnamed_3
Genes (20): MYO5B GDA MYO1E VWF PKNOX2 OPCML CPNE5 ANKRD44 SLIT3 CCDC88C BTBD3 DSCAML1 POU5F1 TXNIP GRM8 ZMIZ1 AHRR RGMA MTCL1 SDK2
